Paper: PMC9663437
Gene lists read by software from the paper's tables and supplementary files (Rummagene). Names were converted to human gene symbols, whatever the organism studied; row order is not kept.

Column: 41598_2022_23802_MOESM2_ESM.xlsx-HCC_vs_Normal-Ensembl_ID
Caption: biopsies, we identified 240 and 258 (P < 0.05, FC > 1.5; Supplementary Table **S1**)  Supplementary Information 2
Genes (226): ABHD2, ACAA1, ACAA2, ACADS, ACADSB, ACAT1, ACOX2, ACSL1, ACTA2, ADH4, ADK, AEBP1, AFAP1, AGPAT2, AGT, AGXT2, AKR7A3, ALDH2, AMBP, AMOTL1, ANG, ANPEP, ANXA10, ANXA2, APOC3, APOH, APOL1, ASPM, ATP8B2, AVPR1A, AXIN2, BCAT1, C1R, C1RL, C1S, C1orf198, C3, C4B, C5, C8A, C8B, CACNA1C, CACNB4, CAP2, CAT, CCDC80, CCN2, CDH1, CDH11, CELSR3, CFB, CFHR1, CFHR4, CHI3L1, CLU, COL15A1, COL1A1, COL1A2, COL3A1, COL4A1, COL4A2, COL5A1, CP, CPED1, CREB3L3, CRISPLD2, CYP2A7, CYP2C8, CYP2C9, CYP4A11, CYP4A22, CYP4F2, DCAF11, DDX3Y, DGAT2, DHRS1, DKK3, DLAT, DLG5, DPYS, EFEMP1, EI24, ENPEP, EPHX2, ERLIN1, ETFDH, F12, FAHD2A, FAT1, FBN1, FETUB, FGA, FGB, FGG, FGL1, FHL2, FMN1, GATA4, GC, GCH1, GHR, GLDC, GLUL, GLYAT, GNAO1, GPD1, GPNMB, GSTA1, HECW2, HELLS, HMGA1, HMGCS2, HP, HPX, HSD17B6, IGFALS, IGFBP3, IGFBP4, IGSF3, ITGA2, ITIH1, JUN, KDM5D, KDM8, KLKB1, KMO, KNG1, LAMA3, LIPG, LMCD1, LOX, LPA, LPCAT1, LRG1, LTBP2, MAP1B, MAP2, MAT1A, MCAM, MEGF6, MEGF9, MGLL, MMUT, MPC1, MPV17, MT1G, NKD1, NLRP1, NOTCH3, OIT3, ORM1, ORM2, P4HA1, PBLD, PCK1, PCK2, PCNX2, PDLIM7, PHLDA1, PHYH, PLD1, PLG, PLXNA3, PRG4, PSAT1, PTMS, PZP, RBP4, RBP5, RDH16, RHBDF2, RIDA, RNF157, ROBO1, RPS4Y1, RUNX1, SERPINA1, SERPINA10, SERPINA11, SERPINA6, SERPIND1, SERPINF2, SERPING1, SHFL, SLC10A1, SLC19A3, SLC22A10, SLC27A5, SLC31A1, SLC38A3, SLC38A4, SLC39A14, SLC41A2, SLC46A3, SLC7A1, SLC7A11, SLC7A2, SMYD2, SOX4, SPON2, SPP1, STRADB, SUCO, SULT1A1, SULT1C2, TAGLN, TARBP1, TF, THBS2, TP53BP2, TRIB2, TTC9, TTR, TUBE1, TXNRD1, UGT2B10, USP54, USP9Y, UTY, VCAN, VMP1, VTN, VWF, ZFY, ZNRF3, ZSWIM5

Column: 41598_2022_23802_MOESM2_ESM.xlsx-HCC_vs_Normal-Gene_Symbol
Caption: biopsies, we identified 240 and 258 (P < 0.05, FC > 1.5; Supplementary Table **S1**)  Supplementary Information 2
Genes (228): ABHD2, ACAA1, ACAA2, ACADS, ACADSB, ACAT1, ACOX2, ACSL1, ACTA2, ADH4, ADK, AEBP1, AFAP1, AGPAT2, AGT, AGXT2, AKR7A3, ALDH2, AMBP, AMOTL1, ANG, ANPEP, ANXA10, ANXA2, APOC3, APOH, APOL1, ASPM, ATP8B2, AVPR1A, AXIN2, BCAT1, C1R, C1RL, C1S, C1orf198, C3, C4B, C5, C8A, C8B, CACNA1C, CACNB4, CAP2, CAT, CCDC80, CCN2, CDH1, CDH11, CELSR3, CFB, CFHR1, CFHR4, CHI3L1, CLU, COL15A1, COL1A1, COL1A2, COL3A1, COL4A1, COL4A2, COL5A1, CP, CPED1, CREB3L3, CRISPLD2, CYP2A7, CYP2C8, CYP2C9, CYP4A11, CYP4A22, CYP4F2, DCAF11, DDX3Y, DGAT2, DHRS1, DKK3, DLAT, DLG5, DPYS, EFEMP1, EI24, ENPEP, EPHX2, ERLIN1, ETFDH, F12, FAHD2A, FAT1, FBN1, FETUB, FGA, FGB, FGG, FGL1, FHL2, FMN1, GATA4, GC, GCH1, GHR, GLDC, GLUL, GLYAT, GNAO1, GPD1, GPNMB, GSTA1, HECW2, HELLS, HMGA1, HMGCS2, HP, HPX, HSD17B6, IGFALS, IGFBP3, IGFBP4, IGSF3, ITGA2, ITIH1, JUN, KDM5D, KDM8, KLKB1, KMO, KNG1, LAMA3, LIPG, LMCD1, LOX, LPA, LPCAT1, LRG1, LTBP2, MAP1B, MAP2, MAT1A, MCAM, MEGF6, MEGF9, MGLL, MMUT, MPC1, MPV17, MT-ND3, MT1G, MTHFD2L, NKD1, NLRP1, NOTCH3, OIT3, ORM1, ORM2, P4HA1, PBLD, PCK1, PCK2, PCNX2, PDLIM7, PHLDA1, PHYH, PLD1, PLG, PLXNA3, PRG4, PSAT1, PTMS, PZP, RBP4, RBP5, RDH16, RHBDF2, RIDA, RNF157, ROBO1, RPS4Y1, RUNX1, SERPINA1, SERPINA10, SERPINA11, SERPINA6, SERPIND1, SERPINF2, SERPING1, SHFL, SLC10A1, SLC19A3, SLC22A10, SLC27A5, SLC31A1, SLC38A3, SLC38A4, SLC39A14, SLC41A2, SLC46A3, SLC7A1, SLC7A11, SLC7A2, SMYD2, SOX4, SPON2, SPP1, STRADB, SUCO, SULT1A1, SULT1C2, TAGLN, TARBP1, TF, THBS2, TP53BP2, TRIB2, TTC9, TTR, TUBE1, TXNRD1, UGT2B10, USP54, USP9Y, UTY, VCAN, VMP1, VTN, VWF, ZFY, ZNRF3, ZSWIM5

Column: 41598_2022_23802_MOESM2_ESM.xlsx-HCV-HCC_vs_Normal-Ensembl_ID
Caption: biopsies, we identified 240 and 258 (P < 0.05, FC > 1.5; Supplementary Table **S1**)  Supplementary Information 2
Genes (239): AACS, ABHD6, ACAA1, ACAA2, ACADS, ACOX2, ADH4, AFAP1, AGPAT2, AGT, AHSG, AKR7A3, ALB, ALDH1B1, ALDH2, AMBP, ANG, ANKRD29, ANPEP, ANXA2, AOX1, APCS, APOA1, APOC1, APOC3, APOE, APOH, APOL1, ARSD, ARSL, ASPM, ATAD5, AXL, BCAT1, BCL2, BICC1, BOK, BST2, C1QA, C1R, C1S, C1orf198, C3, C4B, C4BPA, C8A, C8B, CACNA1C, CAP2, CAT, CD14, CD24, CD4, CDH6, CDHR5, CELSR3, CENPF, CES1, CHCHD10, CHML, CLU, CMBL, COL15A1, COL1A1, CP, CPB2, CRLF3, CSNK1E, CTSZ, CYP2A7, CYP2C9, CYP2D6, CYP4A11, CYP4A22, DCXR, DDHD1, DDX3Y, DGAT1, DGAT2, DGKH, DONSON, DPYS, ECHDC3, ECHS1, EFEMP1, EGLN3, EHD3, EI24, ENAH, ENPEP, EPHX1, EPHX2, ERP29, ETFDH, ETNK2, ETNPPL, EXOC3L4, F12, F2, FAT1, FETUB, FGA, FGB, FGG, FGL1, GABRE, GAMT, GATA4, GC, GHR, GJB1, GLS, GLYAT, GNAO1, GPRIN3, GREB1, GSTA1, HEBP1, HELLS, HMGCS2, HP, HPX, HS3ST3B1, HSD17B6, HSD17B8, IFI6, IGFALS, IGFBP3, IGFBP4, ITGA2, ITIH1, KBTBD6, KDM5D, KDM8, KDR, KLHL29, KLKB1, KNTC1, LDHD, LTBP2, MAT1A, MFSD6, MGLL, MKI67, MMUT, MT2A, NAV3, NDRG1, NDUFB11, NEDD9, NFASC, NIPAL2, NME4, NPAS2, OAS2, OIT3, OMG, OR2I1, ORM1, ORM2, PAPLN, PC, PCCB, PCK2, PCNX2, PDK1, PHYH, PID1, PLEKHH1, PLG, PLXNA3, PLXNC1, PPIF, PRDX5, PRG4, PRODH2, PROZ, PSAT1, PTMS, PTPDC1, PZP, QDPR, RARRES2, RBP4, RNF130, ROBO1, RPS4Y1, SAT2, SEC61B, SERPINA1, SERPINA10, SERPINA11, SERPINA6, SERPINC1, SERPIND1, SERPINE1, SERPINF1, SERPINF2, SERPING1, SLC10A1, SLC16A2, SLC19A3, SLC27A2, SLC27A5, SLC31A1, SLC46A3, SLC6A12, SLC6A13, SMOC1, SMPD1, SOD1, SORD, SOX4, SPP1, SPP2, SQLE, STXBP4, SULT1A1, SULT1C2, TARBP1, TF, TFR2, TMEM176B, TMPRSS6, TP53BP2, TRAF5, TSKU, TTR, UBB, USP9Y, UTY, VCAN, VMP1, VTN, VWF, ZNF431, ZNF544, ZNF697, ZNF789

Column: 41598_2022_23802_MOESM2_ESM.xlsx-HCV-HCC_vs_Normal-Gene_Symbol
Caption: biopsies, we identified 240 and 258 (P < 0.05, FC > 1.5; Supplementary Table **S1**)  Supplementary Information 2
Genes (240): AACS, ABHD6, ACAA1, ACAA2, ACADS, ACOX2, ADH4, AFAP1, AGPAT2, AGT, AHSG, AKR7A3, ALB, ALDH1B1, ALDH2, AMBP, ANG, ANKRD29, ANPEP, ANXA2, AOX1, APCS, APOA1, APOC1, APOC3, APOE, APOH, APOL1, ARSD, ARSL, ASPM, ATAD5, AXL, BCAT1, BCL2, BICC1, BOK, BST2, C1QA, C1R, C1S, C1orf198, C3, C4B, C4BPA, C8A, C8B, CACNA1C, CAP2, CAT, CD14, CD24, CD4, CDH6, CDHR5, CELSR3, CENPF, CES1, CHCHD10, CHML, CLU, CMBL, COL15A1, COL1A1, CP, CPB2, CRLF3, CSNK1E, CTSZ, CYP2A7, CYP2C9, CYP2D6, CYP4A11, CYP4A22, DCXR, DDHD1, DDX3Y, DGAT1, DGAT2, DGKH, DONSON, DPYS, ECHDC3, ECHS1, EFEMP1, EGLN3, EHD3, EI24, ENAH, ENPEP, EPHX1, EPHX2, ERP29, ETFDH, ETNK2, ETNPPL, EXOC3L4, F12, F2, FAT1, FETUB, FGA, FGB, FGG, FGL1, GABRE, GAMT, GATA4, GC, GHR, GJB1, GLS, GLYAT, GNAO1, GPRIN3, GREB1, GSTA1, HEBP1, HELLS, HMGCS2, HP, HPX, HS3ST3B1, HSD17B6, HSD17B8, IFI6, IGFALS, IGFBP3, IGFBP4, ITGA2, ITIH1, KBTBD6, KDM5D, KDM8, KDR, KLHL29, KLKB1, KNTC1, LDHD, LTBP2, MAT1A, MFSD6, MGLL, MKI67, MMUT, MT-ND3, MT2A, NAV3, NDRG1, NDUFB11, NEDD9, NFASC, NIPAL2, NME4, NPAS2, OAS2, OIT3, OMG, OR2I1, ORM1, ORM2, PAPLN, PC, PCCB, PCK2, PCNX2, PDK1, PHYH, PID1, PLEKHH1, PLG, PLXNA3, PLXNC1, PPIF, PRDX5, PRG4, PRODH2, PROZ, PSAT1, PTMS, PTPDC1, PZP, QDPR, RARRES2, RBP4, RNF130, ROBO1, RPS4Y1, SAT2, SEC61B, SERPINA1, SERPINA10, SERPINA11, SERPINA6, SERPINC1, SERPIND1, SERPINE1, SERPINF1, SERPINF2, SERPING1, SLC10A1, SLC16A2, SLC19A3, SLC27A2, SLC27A5, SLC31A1, SLC46A3, SLC6A12, SLC6A13, SMOC1, SMPD1, SOD1, SORD, SOX4, SPP1, SPP2, SQLE, STXBP4, SULT1A1, SULT1C2, TARBP1, TF, TFR2, TMEM176B, TMPRSS6, TP53BP2, TRAF5, TSKU, TTR, UBB, USP9Y, UTY, VCAN, VMP1, VTN, VWF, ZNF431, ZNF544, ZNF697, ZNF789
